Paper: PMC3087130
Gene lists read by software from the paper's tables and supplementary files (Rummagene). Names were converted to human gene symbols, whatever the organism studied; row order is not kept.

Column: bph0163-0261.nxml--A
Caption: (ABgene/Thermo Fisher Scientific, Epsom, UK) using specific primers designed with Primer-BLAST (NCBI) software (see **Table 1**)  Oligonucleotides used for RT-PCRACAC1AC2AC3AC4AC5AC6AC7aAC8AC9sAC (AC10)
Genes (10): ADCY1 ADCY2 ADCY3 ADCY4 ADCY5 ADCY6 ADCY7 ADCY8 ADCY9 ASAH1
